Source: Rummagene, which extracts columns of genes from supplementary tables. Genes are given as human symbols even where the study used another organism, and not in the table's order.

Genes (79): EXOC3L2, CLPTM1, HLA-DRB1, RELB, IL6R, MMP12, FERMT2, BZW2, CEACAM20, GEMIN7, APOC1, SUCLG2, BCL3, ARL17B, CYB561, CD2AP, CLU, NECTIN2, APOE, CR1, GABRA2, SLC24A4, TOMM40, PHF14, SAP30L, FRMD4A, ABCA7, HNF4G, GAB2, PICALM, BCAM, MS4A4A, CCRL2, HBEGF, LRRC37A, BIN1, ACKR2, PPP1R37, MS4A2, SYNJ1, PTK2B, PLCG2, ANKRD55, CACNA1G, SPON1, SDR42E2, CBLC, PLPPR4, CST1, MMP3, PILRA, ADAM10, CTNNA2, NKAIN3, BLOC1S3, TMC5, BCAS3, NME8, MS4A4E, SCIMP, CHRNA2, GLIS3, SORL1, ABI3, PDE7B, CLASRP, CST8, ZCWPW1, ATP5F1C, CELF1, TREM2, MTHFD1L, PFDN1, MS4A6A, TBC1D9, INPP5D, RBFOX1, CD33, PVR
Column: Table_5.XLSX-AD_Seed_Genes-AD_Seed_Genes; Table_5.XLSX-P_values-MAPPED_GENE
Caption: downregulated nodes and 51,076 edges (Figure 7A) and there were 105 AD seed genes (**Supplementary File S5**)  The AD seed genes used in the DIAMOnD algorithm  Click here for additional data file

Genes (2218): TTC39A, MRPL44, ERC2, BLOC1S6, ERG28, SOD1, ASAH2B, PLIN5, MCM4, LRFN5, IL20RA, PRKCZ, PSMF1, TRNP1, FBXO25, FLACC1, AP3B2, PRMT9, TP53RK, ICOSLG, ZFP36L1, DCTN5, MED6, SHANK2, PITPNA, CHD5, BEX4, ZUP1, ESF1, NDUFV3, ESCO1, RBM17, RASSF8, ORC5, ADAMTSL3, USP28, TCF7L2, PRKG1, PHLPP2, MSRB3, AP1M1, LAMP5, GNG12, MYLK4, CLIP3, LSM14B, DGUOK, QSER1, METTL6, KANSL1, PNMA3, RRAS, ZNHIT3, NDUFAF1, DUSP18, AGGF1, TOB2, UBE2QL1, NRXN3, TP53BP1, PIP5K1A, AP4B1, TXNIP, CD74, IDH3B, DYNC1H1, KLC1, ZDHHC2, NOLC1, NSG2, CFLAR, RND2, PPP1R37, FOCAD, PLEC, HAGH, LMBR1, GKAP1, SSX2IP, ELMO1, COPS8, MINDY3, YJEFN3, PRPS1, TRIM3, UBL4A, DNAJC6, EEF1A2, TMEM160, CORO2A, COQ6, CASD1, HUS1, RNF10, TCEAL4, METTL21A, MCTS1, GADD45GIP1, HPF1, ENTPD3, THYN1, NFKBIA, RBM18, MPV17, GSTA4, FRMD6, PRKAR1B, PRRC2C, ALPK1, ACP2, SYNE2, TTC9C, SH3GL2, TBC1D22B, ATG16L2, MAPT, TMEM229B, KDM5B, TRO, PSMD12, SLC8A2, TSPAN7, C5orf22, ANKRD46, SLC60A1, KCNJ4, ATP5F1A, FOXP1, HIVEP2, SORCS3, NREP, CAMK2B, ARHGEF40, PMFBP1, RIMKLA, PLCE1, ATRN, ALDOA, ANO6, CABP1, MYADM, CYB5B, SUPT7L, YPEL5, CCSER2, MDH1, PPIH, NSDHL, COQ10B, SMIM13, NCDN, PTBP1, PPP1R2, APOBEC3C, CDC26, UXS1, TRAF3, REEP1, RAD51C, TNNT1, STK32C, B4GALT5, EZR, DCAF4, GFUS, SFT2D3, TAFA1, UROD, RTN4R, AGAP2, MRPL42, PRPF18, TRAPPC2, TMF1, WWTR1, PKIB, CCDC163, DGKE, THRB, ATR, SLC16A14, RNF7, CNPY2, CYTH2, GLRX3, BNIP3, JPT1, DNM3, CAPS, DDX11, PTH2R, KCTD2, CD99L2, SERPINB6, CADM1, NDEL1, IQGAP1, MRPL55, NSG1, THAP4, COL21A1, WASF1, CCK, LUC7L3, PGK1, PSMB7, TGFB2, CRYM, ZFX, ADCK2, MED14, FBXW5, ENC1, SYT13, CCT8, HECTD4, KBTBD6, ATP6V1A, XPO5, MFSD6, SF3B5, NELL2, YWHAZ, PEBP1, RAB15, ASXL2, LRRC20, MIS18A, NBPF3, PSMA5, ATF7IP2, POLR2C, PELI3, C12orf76, HLF, RAB26, CPEB3, WDR37, THY1, ABCC9, DLEC1, NGLY1, MAPK8IP3, AP2A2, VDAC2, LRRC49, VCAN, SAR1A, GFOD2, PDCD1LG2, ATP1B1, MARCKS, ARHGEF9, WASHC4, EXOSC7, ITFG1, ELAVL4, AKAP10, DNAJC12, TPI1, PPIA, ANAPC10, RARS1, SOX5, MTUS2, COX15, PHEX, MAP3K13, NCS1, LIG4, MPND, UBE2B, PRRT2, GEMIN7, PURA, EMC9, MRPL32, DDX25, PPP2CA, ATP6V1C1, AGTPBP1, LRP10, EVI2B, ATP5F1C, DAGLA, WDR5, CTHRC1, SCAND1, PTPN5, CDC37L1, SLC25A26, NDUFV2, NTPCR, HABP4, KIAA0513, GLRB, TMEM185A, PLA2G12A, COPS3, ZDHHC3, FAM161B, HNRNPUL1, RAD23B, THOC2, USP14, MAP1B, GUCY1B1, LRCH4, FMO2, PRSS3, CNTN1, SLC16A6, ALKBH5, PPFIA4, SFTPB, UQCC1, MGAT3, GABRG1, RNMT, CGREF1, GLS2, CIMAP3, FUBP3, MAPK8, CHIC1, SYNGR3, NDUFB3, AGPAT1, RAB6B, AP2M1, SCAMP2, DOP1B, TFB2M, THOP1, EARS2, SMAD5, CD47, ERICH1, MRS2, VTI1A, TIMM8A, BMERB1, NETO2, ATP5F1B, KCNS2, KDM6A, SPPL2A, USP9X, DRP2, TPMT, RRP12, KRCC1, ENSA, LNPK, GSK3A, AFDN, PSD4, ADCY3, MRPL45, ACTL6B, ADAMTS8, SLC25A44, MORC2, PCDHGA10, ATXN7L3B, ELMO2, DCTN2, GRHL1, FERRY3, PCLAF, ACSS3, CRHR1, PLAA, S1PR3, PRPF40A, PRR3, KCNIP2, CD84, VPS33B, TAMM41, ZNF618, YWHAG, PMPCA, HSPA12A, TOMM5, ELOC, APBB1, CDC23, DCLK1, MYH10, MMEL1, VAMP2, ATP6V0C, SNAP91, PRC1, PIK3AP1, ARFGEF3, RAD50, NRSN2, GFAP, EOLA2, SLC7A14, DNM1L, BRAF, ARHGAP42, CLDN6, NDUFA13, UQCRC1, TM2D2, CLEC7A, VPS50, EXOC8, CERT1, MED1, FNDC5, EEIG2, RLIM, EIF3I, RGS17, FSD1, FYRD1, SP110, AQP4, FASTKD2, TIMM8B, POLR2B, KLHL7, ZNF667, FBF1, NAPA, HDLBP, GHITM, INA, RAB40B, ISCA1, PGM2L1, LARP4B, PRKAB2, USP5, EIF6, MRPS9, BCL6, MRAS, CHML, RIT2, PTCD2, INSIG2, MAP3K1, CNRIP1, SYT5, NAPEPLD, CTBP1, BNIP2, DHX29, UBE2T, YTHDF2, NALCN, CYCS, MAP4, PDZD11, SYN2, ACTR1A, IARS1, HNRNPLL, ANXA6, APMAP, GSS, ZNF226, RASSF4, ELOB, CUL2, COA3, ERBB4, ACVR1C, YRDC, RFX7, PRELP, PRELID1, PPP2R1A, ENDOG, SDHAF4, B3GALT6, MATK, UBXN2A, DEAF1, SRSF10, UBXN4, RGS11, EIF2B3, ST8SIA3, TBC1D13, ATP8A2, PHF20L1, RTL5, REEP2, SMCHD1, CCT6A, VDAC1, OTUD5, DLG2, CA4, ARL8B, ELP1, TEX10, TEAD1, UBE3C, SLC35B1, TCERG1, DLGAP2, TMEM203, DPM2, B4GALT1, SHC3, SNAPC5, PHF3, EPHB2, TMED3, XPR1, FNDC3A, SCN2A, AHNAK2, RNF151, SLITRK3, CDK20, GSK3B, APTX, NANS, CHGB, XK, KCNN3, C5orf63, CIAPIN1, LIN7B, SUCLG1, MAP7D1, TUBA1C, ARHGAP31, DZIP3, EIF1AY, TRPS1, SYP, PPFIA3, ATCAY, BTBD10, SPATA6L, TRUB2, NMNAT2, NARS1, ATG13, MTOR, NRBF2, DRC11, TRIAP1, CAPRIN1, MAPRE2, PDXK, LMTK2, IL13RA1, LARGE1, TBCC, MRPS12, THOC5, INTS6, SEPTIN11, GPC4, WDR48, DHX30, GAPDH, PTPN4, BEND6, DNAJB14, BTBD7, AQP11, PPM1E, PAK2, ZNF385B, NCBP2AS2, FARSA, SH2D5, ZFAND2A, TBC1D9, ECHDC2, TAX1BP1, SLC44A5, FXYD7, MPZL2, ANKMY2, ABHD6, CNTN6, RALBP1, UBA5, CDC42EP4, PRMT1, TSPYL5, HIGD1A, PCCB, PCDHB4, MORF4L2, DDX24, UBL5, CREBRF, CLPTM1L, SRPK2, ACTR10, RAB3D, MIF, IRAK1, BBS7, COP1, PIAS2, TAC1, RSBN1L, SPIRE2, CREM, WDR11, NDUFB11, FAM120A, RPH3A, CDK13, HRAS, SNAPC3, MBNL1, ZDHHC21, AASDHPPT, NEFH, PXDC1, ANGPT1, KIAA1549L, CEP78, KIAA0232, LHFPL4, COPS5, DLG4, PDHB, SMC5, GDAP1, POLB, HINT1, SCFD2, TMEM127, SYN1, SLC15A2, CEP112, TIGD4, RAB27B, AAGAB, QSOX1, SPRR2B, ACAT2, ZNRF1, UCHL1, THNSL1, KAT6B, TUSC2, DLGAP1, RAB11A, ANAPC7, CLSTN3, STX12, MRTO4, SRPRB, GMPR, MERTK, CD109, KANSL1L, PPP1R13L, KCTD1, CNTRL, SLC25A11, RABGAP1L, RSPO2, EDA, SELENOT, ID4, TECPR1, PYCR3, DHPS, VPS26B, CCDC32, CPED1, SMARCA4, CRMP1, JAKMIP1, PTPRT, HNRNPA0, UNC80, ZPR1, DNAJC18, FBXO30, NDUFA3, MKRN2, FST, ACOT7, CREBBP, IMP4, BRD7, FBXW2, ATAD1, ARL6IP4, BLCAP, MPC2, GABRA5, LRFN3, SLC36A1, MRPL17, WDR54, PHF6, DIPK1B, HYLS1, CAMK1G, MBLAC2, LAMTOR3, PIK3C3, FARSB, USP1, LY6E, MAPKAPK2, CNIH2, WDFY2, IRF5, THSD7B, CLGN, AMIGO1, SLC22A3, PTN, SOX13, SLC27A4, NUDT2, SLAMF6, TXNL4A, PPARA, PTK2B, IPO5, CCT4, PSAT1, MTMR9, NECAP2, WASF2, BBX, SLC12A6, GABRG2, PEF1, ARHGAP12, NECAB1, CLSTN2, PPME1, DDX10, CAMKK2, CHRM1, SRSF11, MAP2K1, PJA1, GALNT1, PTPRN2, SP3, ZNHIT6, PARM1, PTP4A1, CARHSP1, PHYHD1, CALY, PIN1, SYNGR1, ATG9A, TDP1, FYCO1, AP4S1, PDE2A, TWF2, NHLRC2, GUK1, TRIOBP, PTPN3, SLC17A9, ELAPOR1, CHMP5, CERS5, SUSD4, P2RX5, CHCHD1, MOAP1, SBF2, GABRA1, CFAP91, ANKFN1, RETREG2, RBBP6, TMEM25, ATP13A2, CRTAP, FLAD1, ABCA3, RWDD2A, EXTL2, SLC1A6, TOP3A, MYPOP, CACNA1B, TNFAIP1, HS6ST3, NWD2, NXT2, EMSY, CD2BP2, ATP5F1D, SPX, MRPL12, EIF1AX, RNF157, SMIM12, PIGG, TPRG1L, PHF11, SGIP1, NDUFS3, GNL1, DSTYK, GNAS, COL6A1, COQ3, SNTB1, CDC42SE1, UBR7, MED8, ATP5PB, ZNF233, MYL12B, AGPS, TUBB4B, PREP, HCN2, PPP2R2C, HUNK, KLHDC4, EPB41, EPS15, MED13, MRPL15, DYNLRB1, MRPL47, IREB2, PCNX2, COQ4, SLC39A8, USP9Y, STRAP, SWAP70, PGAM1, NICN1, CAMKK1, PMM1, EXOG, ATP2A2, SLIT1, DEF8, AFF1, DVL3, RRAGA, ANK2, TUSC3, ZNF551, FOXK2, TRMT10C, GABARAPL1, MALSU1, ADGRD2, RANBP6, CMSS1, WDR46, ABHD2, PCLO, CHMP7, HIKESHI, RSRC2, NUP42, SLCO2B1, AFG3L2, GRPEL1, POGLUT3, ILF2, FAM32A, METTL26, ATP5MG, TLNRD1, MED10, BMP2K, EXTL1, GEMIN6, TDRKH, CAMSAP3, GOLIM4, DNASE2, ATP2B3, STOML2, RALYL, PLCL2, FECH, UBE2D2, AEBP1, CPT1C, TGFBR3, DHDDS, HMG20A, AKAP6, ECM2, N4BP2L2, SFXN4, TBC1D7, SCN3B, UBFD1, SLC9A7, ATP6AP1, OSGIN2, CPM, ADAM33, IQGAP2, RECQL, MAP2K4, ATP6V1H, PITPNB, RNF175, MAD2L1BP, SERPINF1, TSPAN5, GRPEL2, REV3L, RNPS1, DNAJC5, PTS, DIO3, MRPL30, PSMD2, QKI, GINS2, TMEM161B, CFL1, BZW2, CISD1, MRPS22, TJP2, STX1B, CPLX1, NCKAP1L, RAB35, DDX59, HTR5A, AGAP3, KIFAP3, CDK16, GDAP1L1, NOVA1, YPEL4, SEC22A, KCNK10, BAG4, RAB29, TBC1D9B, CEP89, TTL, SDHAF1, TCEAL2, PIEZO1, SEC63, PI4KA, TMEM255A, SLC37A3, RBBP4, ARV1, ZNF704, LNX1, MRPL28, CSE1L, ZNF365, GEM, EMC3, DCTN1, TNFRSF21, UNC13A, RDH11, DRG1, SPARC, NDUFA2, AREL1, R3HDM4, KCNJ9, DCAF5, CTDSPL, TOR1A, FAM216A, ANTXR1, TPD52, FAM50B, TGFBRAP1, PKM, ARHGDIG, ATP6V0B, PSMB4, NAV2, FANCM, ENPP5, SMPD1, TBL1XR1, KMT2A, TMEM176A, TXNDC9, CEND1, PCDHGA4, CACNG2, PSMD14, CHN1, PCED1B, UBE2O, PPP3CB, RUVBL2, SEMA4F, RAB30, FUNDC1, PAK1, WDR3, GRIN1, ARMCX4, ZNF574, ELOVL4, SEZ6L2, VPS18, VPS53, VPS13C, LINGO1, ASCL1, CNTNAP1, IMP3, FERMT2, COG1, TTPAL, COG8, GPR173, SMURF1, ELOVL6, SEC61A2, CHD9, CDH9, RNASEH2B, ARL6IP6, TMX1, CTBP2, DOP1A, PYGO1, DNAI4, PSMA1, SEH1L, YES1, MYO1C, PSMD13, DDX28, ZYG11B, EPM2AIP1, NLN, MDH2, HNRNPUL2, LRPPRC, MIB1, CCNC, OXCT1, STX6, NECAP1, SCFD1, CP, SREBF2, HMOX2, PAGR1, CCT7, IFT25, PGBD5, POU3F2, TM2D3, SAMM50, EVL, ARHGEF6, ARPC5L, IP6K1, CHP1, EHBP1L1, MOB1A, NEFL, GNAZ, MAGED1, NDUFB6, PSMC2, SMUG1, RHBDD2, MANEAL, HECW2, FGF9, PSMB3, PIN4, FGD4, ERO1A, BCCIP, SS18L1, SRRM2, WSB2, SLC17A7, PWWP3B, SMIM11, ZNF554, LRP6, TRIM8, DEPDC5, TASP1, DPH5, NRGN, PABPC3, BACE2, PRMT6, CLCN4, RRP36, YWHAH, SPOCK1, GBF1, SLC16A9, SNRPB2, TMEM151B, KCNK1, NDUFB8, ATP5MC1, GRIPAP1, SUZ12, COA1, DICER1, TERF2IP, PLEKHB2, NDUFB5, MORN4, HNMT, MADD, EIF4E2, GMDS, COPS4, CRY2, POLR1B, ICMT, HYCC2, AP2S1, SSPN, TMC8, HM13, BEST1, SGPP2, ST8SIA5, RBX1, BEX3, NOL6, PLEKHF2, IGDCC4, BEND5, RUNDC1, RGL3, PKN2, TIPE1, SLC1A2, CFAP126, MRM3, CYRIA, WRNIP1, ZNF396, BORCS8, PITHD1, RIOK3, PALLD, A2ML1, SPRED2, RBFOX1, ACBD5, TTN, SFXN3, ME3, NUP93, S100A6, PGAM2, RTN4RL1, GPR180, ZFHX3, TNPO1, NMT2, PSMC3, DDX49, TNS1, ADCY2, SELENOW, SMYD2, PSMA3, WDR55, CUL3, ALOX15B, DDR2, QRICH1, STEAP2, TOMM22, ORAI2, GPR158, VAMP1, DTNA, CFAP47, LDB2, LPGAT1, NBN, BARD1, RIPK2, DNAJC1, KPNA6, CYFIP2, METTL14, CEP41, PSMB2, ITGB4, SV2B, PLEKHA7, NETO1, NEU1, GPRASP1, PTPRO, TTC1, B3GNT5, PNISR, SCYL1, CAMTA1, TXNDC15, BNIP1, TCEAL7, SLC35F5, NDUFS7, GPS1, EPC1, WLS, SGSM1, EGFR, TBL3, ARPC4, RING1, MTMR11, CAND1, SLIRP, RPL18, NRN1, PLXNB2, TMEM126A, LSM3, CDK5R2, TM7SF2, PIK3CB, TOM1L2, TMEM9, EMC7, GFPT1, GNG3, FAM162A, ZDHHC23, GPR15LG, FGF14, CHD3, BLMH, AKAP13, PTPRN, PSMD1, TMEM11, LCMT1, FOXJ1, NMRK1, TMEM97, TLR4, ENTPD6, ASIC2, KCNV1, NLRP1, SCOC, ZMYND19, RTN4, FXR1, UQCRQ, BCAT1, NUDT21, FNIP1, TRAPPC2L, PTTG1IP, WAS, SYNM, CCNH, DSTN, KALRN, KDM2A, RNF26, TRAP1, TAS2R14, GTPBP4, GZMK, DMAP1, HMGN5, VCPIP1, GPR107, KCNQ2, UBE2N, UBE2V2, NPAS3, COPS6, CMTM4, FABP3, MRPL14, POLR3C, SRGAP1, NDUFAF5, HERC1, ATP1A1, RAB2A, CXCL16, SPIN1, NDUFA8, ANKRD13C, ATP2B2, HIF1AN, TMEM47, EFTUD2, RMND5B, SEPTIN3, HP1BP3, IDI1, GLIS3, DTD1, TYSND1, WNK2, POP4, CS, PDHA1, NMT1, BPNT2, USP53, TRIM38, BCAS2, VAPB, EPHA5, BTRC, ZNF148, PQBP1, ACOT8, NPTX1, RAB3A, FUS, NEDD8, BABAM2, YY1, POP7, ERBIN, TIMM17A, SCUBE3, HYOU1, MAK16, TBCE, PHAF1, AP3D1, LRP8, NDUFAF4, WDR7, CAV2, LGALS8, TOMM20, MARK1, FRMPD4, UBE2M, KLF4, UQCC4, TMT1A, NAP1L5, BSN, LIFR, CLEC1A, RAB1A, CLVS1, STXBP1, DCUN1D4, DNAJC19, DNALI1, ARPP21, TUBB2A, MTCH2, HPS3, MXRA7, VPS13A, SCAMP5, MRPS25, PAWR, RBL1, SLC6A17, UBE3A, PDE1A, DENND1C, SRD5A1, EXPH5, ZFYVE28, NLRC5, SPCS1, AFF3, SLC30A9, HDAC8, NRBP1, MAML2, MYDGF, LRFN2, BRF2, SLC7A11, DNAJA3, ADORA1, GABBR2, PSMB6, EBP, CHD4, ZBED6, NLK, SMIM10, ZBTB47, DENR, AHCY, WEE1, PPP1R11, PARP6, LONRF2, RASGRF2, MRPS23, CAP2, SRSF8, CDK19, BFAR, WBP2, NIPBL, SLC45A4, TCEA2, CENPW, USP7, MCAT, CDK5, EEF1E1, HBQ1, TMEM33, C1orf159, HSPB8, LEPROTL1, HEY2, SAMD12, GGCX, ENY2, WASL, OPA1, LRRC8B, CCR5, MYT1L, DYNLL2, RAB9B, KIF3C, UVSSA, DNAJC8, CASK, AP1S1, ZCCHC17, DDHD1, PPP2R2D, FAM181A, SAE1, FGD6, PDCD2, SLC25A22, CDC123, ZBTB45, UQCRFS1, BABAM1, TUBA4A, ARF5, TAB2, FAXC, SNCA, SERPINA5, ASNS, CWF19L2, PPM1H, PSME3, RTF1, CLTB, RUFY3, VDAC3, MSI2, MRPS21, ALAS1, FIBP, MAP3K2, SPIN4, GPHN, CHCHD3, SLC25A4, NDUFA10, ZNF641, C3orf80, NUDT18, NQO2, PSMD6, MEGF10, MSANTD3, NIPSNAP3B, TYW2, COBLL1, HENMT1, SCN2B, RAB5B, GPI, MAPK8IP2, KTN1, PSMG1, TMEM178B, ELF1, PLXDC2, CABYR, MAP3K9, CDS2, RFX2, TUBB, OTUD3, P4HTM, ARHGEF7, CLTC, COPS7A, EI24, BMPR1B, EHD3, MGST3, SUMO1, GALNT17, CSRNP2, SLC6A15, MAPK9, CALD1, SEC61G, TAF6, PODXL2, SDHA, HSPB6, NSFL1C, TRIM47, VAC14, MRPS35, RHOQ, CDS1, ANKRD16, PHYHIP, STMN4, CRIPT, STAG1, RNF41, CCNDBP1, OS9, ERLEC1, MIEF2, PPP2R2B, AP3M2, DCAF6, PLPPR5, RBFOX2, SKIC8, HPRT1, LPXN, DUSP1, PSEN2, AKNA, DAAM1, MRPS18A, GFM2, NACC2, PPIP5K1, LAMB1, SEPTIN6, SAV1, UTRN, TRIM14, RELCH, OGDHL, PNMA2, LPCAT4, ABCA5, TOLLIP, NEDD1, TRAPPC6B, SVOP, TAGLN3, IGFBP7, TMEM59L, PNMA1, GPR85, APBA2, HTT, SYNPO2, COLEC12, SPINT2, VWA3A, PACSIN1, HMGCS1, ATP6V1B2, PCSK1, C11orf58, TIMM50, TSLIG3A, PRRX1, DCAF16, PPP1R14C, COX5B, NTMT1, KLHL6, BBLN, HNRNPC, PCBP2, MRPS7, VAPA, SPAG7, IQSEC1, CX3CL1, FBXW7, TTYH3, NDRG3, NFU1, PARD3B, OGFRL1, COX4I1, RAB11FIP4, SYT7, SLC9A6, SLC35F3, TRIM9, ARFGEF2, CAMK1, CLEC2L, GRAMD2B, ZNRD2, ARHGEF10, CIAO1, PHKG1, PABIR1, ENTPD2, EFR3B, PTGES2, ZER1, GRINA, NDUFA1, OPCML, UNC13C, SLC25A3, TUBB3, STAG2, PFDN1, RMP64, PIDD1, ITPRID2, KMT2C, AHI1, RASSF9, RTN3, QNG1, GRK2, ERCC3, TCF3, WDR74, DMXL2, MIA3, ACLY, KMT5A, SPTBN2, RUNDC3A, USP4, NKIRAS1, OAT, GOLGA4, ARHGAP9, KCNJ6, MKRN1, AIG1, NUDCD3, MAEL, PRTG, MRPS2, ATP5IF1, APOO, TATDN1, COX7B, GLT1D1, NDFIP2, LGALSL, PCMT1, SRD5A3, MAP7D2, GLOD4, LIN7A, STAU2, EPN1, CCSAP, BAZ1A, MPP2, NOL10, PITPNC1, GGT7, MED13L, NISCH, NXPH2, NDUFA6, RGS7, POLR2K, CLASP2, MEAF6, ZDHHC22, ADAP1, FIG4, BPGM, NOP16, FH, CAMKV, TMEFF2, RPS6KC1, ARFGEF1, P2RY8, PON2, PPP2R5B, GNA13, SULT4A1, TXNL1, C1orf216, KRIT1, AACS, TUBA1B, INPP4A, WDR12, MPP1, AGK, CUL5, SH3GLB2, IKZF1, SART1, AGPAT4, EHD2, CAPNS1, ELP6, LRRC47, KCNC4, AVL9, ABCE1, GGCT, CNOT9, TP53INP1, PWP1, AUH, SRRM4, CHCHD6, HACD1, MRPL35, RESF1, MICU1, SELENOI, CLSTN1, TRAPPC5, ATP6V1G2, MCU, NDUFA12, FBXO9, HMCES, TMEM121B, SPEN, MXRA8, PDIA3, AHCTF1, MYO9A, ATP6V1D, ANKRD39, DNM1, BASP1, RNFT2, ATXN10, CACNA1E, UBB, ATP6V0E2, FAM241B, ZBTB20, SYBU, SLC7A8, NAA20, COPG1, GASK1B, CYB561D1, HPCAL4, RAB27A, MRPS10, MAST3, PRICKLE2, PPP1R3F, C2CD5, RGS4, BRSK2, OXSM, MAPRE3, IDH3A, PSMB5, KDM5A, DOCK3, SCAMP1, TRIP11, MTMR4, CDA, PSMD8, KCNIP3, B4GALT6, RALGAPB, PSMG3, PMP2, SNU13, FBLL1, KIF3B, EIF2S1, PRPF19, SPART, NEDD4L, NBAS, DPP6, MED15, TMEM38A, CAMK4, ANKRD36C, LAGE3, TLR5, MMS19, IMMT, MYG1, FAIM2, NIT2, ANKRD28, KIFBP, TANC2, PHYKPL, MRPL37, ADARB1, DMAC1, SYT1, MAP1S, AGBL5, DTWD1, RREB1, TRIM4, EIPR1, ABCC3, SERPINI2, CD200, GALNT15, NOC2L, CASP8, RNF208, TSPAN33, PORCN, LCP2, ID3, EPCIP, GABRB3, NEK8, PTRH2, UQCR10, RMND1, RIMS1, RAD1, TLN2, CHRNB2, LCA5, TBL2, VTA1, TECTA, IGF1R, GFM1, UPRT, EIF4E3, EVI5L, RABAC1, MAGEL2, COX8A, SMAP2, TPM3, RIMBP2, RHBDD1, DLG3, NDN, PCGF3, AFF2, NPTX2, MTX2, ATP6V1E1, RBMS3, MCF2, LYPLA1, PNMA8A, ABCF2, ZDHHC18, RNASET2, RNF187, FKBP3, SURF2, RIN2, SKP1, ANKRD13D, PELI1, ATF1, CIZ1, ALCAM, SNX17, SUB1, SMIM43, EDF1, EIF5B, LMNTD1, CCT2, ZNF222, HIF3A, CACNG3, HK1, ATP5MJ, FHL2, COXFA4, CFAP97, C1orf52, PSMD3, SORBS3, PGAP4, HMGCR, TOX4, ANKH, PPFIA1, KCNA2, CDK7, SBF1, SLC25A46, MLF2, EPB41L3, WWOX, GAREM1, LRPAP1, PNKD, PSMD11, TNRC6B, DOCK6, ZNF25, KLHL24, CAMK2N1, EPDR1, TOM1L1, ALKBH3, ITPRIPL2, DCLRE1C, NNT, FAM171A2, NHP2, SNRPA1, NADK2, ACACA, FAS, TOMM70, CAMSAP1, GABRD, PIK3C2A, MS4A7, CA10, GOT1, ARID2, ADAM23, SLC16A7, ENO2, CFI, TMSB10, UBE2E3, CSMD1, TMEM208, NDUFA11, COL27A1, KGD4, AASDH, COX6B1, INPP5F, BRMS1L, CDKN2D, XRCC6, NFASC, KCNQ3, ZMAT4, IRGQ, RUSC2, MRGPRX3, RBFOX3, HDGF, UEVLD, TMEM178A, GRIK2, RAN, TRAPPC11, ARPC1A, PECAM1, BHLHE41, REEP5, REPS2, FYB1, MRPS17, CDC14A, AMPH, NME1, HBP1, ARL1, KHK, UBE2J2, MMP17, R3HDM1, GEMIN2, CNIH3, SMG7, GOT2, TMEM182, PRPF38A, SZRD1, EAF1, EMC1, DLD, NFATC2, PCYOX1L, ITGA6, STMN2, RAB40C, MGAT5B, NDUFB1, RGMA, NDUFAB1, CDC40, ACSL3, STX1A, MAP1A, CDADC1, SNCB, CLCN5, TUBGCP6, DERL1, ZNF584, BHMT2, DNAJA2, YWHAQ, TRIM37, SUPT4H1, NDRG4, ADAM22, ROBO3, ATP6V0D1, FBXO32, NAP1L3, UBASH3B, SLC6A2, LSM4, MKKS, ARMCX2, IDH3G, OSBPL11, DNAJC16, ITPR2, PREPL, TMEM141, UBE2W, PLD3, FER, STIMATE, AR, IMMP1L, CMAS, ATF7IP, SREK1IP1, ZMAT2, TANK, EIF3K, KCNAB2, GRSF1, RNF213, SLC4A3, GCAT, RCHY1, GRIN2A, SH3BGRL2, NDFIP1, TEAD2, PGRMC1, C12orf43, ANAPC16, MANBAL, PDK3, PPP4R3A, SYT4, ATP5PF, SLC25A14, FLOT1, GNPNAT1, CADPS, NCALD, OLFM1, BRWD1, FAF1, SEC62, CLTA, ZNF652, OXR1, NDUFV1, UQCRC2, SLC25A12, SMC3, MOB4, STOML1, KLHDC3, SOX9, HCCS, ZFAND1, NPDC1, OAZ1, UCHL5, ZNF48, MEST, C1orf115, CCDC152, PPP2R5D, MMP24OS, SEPTIN10, MAP3K20, TBL1X, CLPTM1, PRDX2, ATP5MC3, SCG5, DYNC1I1, RAP1GAP2, APBA3, ABHD12, PTGR3, TMTC3, NDUFA9, PNMA8B, EXOSC1, SMIM8, CCM2, MLLT11, SERINC3, YEATS2, TSPAN6, GLS, KNDC1, DIRAS1, SDHB, PGP, ZC3H15, GALNT9, ATP5PO, COX6C, CEP15, PPP1R7, CALCRL, COPZ1, PIK3R5, RBM8A, PAFAH1B1, RARG, FAR2, FGD2, PFKP, POLR2E, VPS36, MUC1, EOLA1, RAP1GDS1, BICDL1, NPTXR, RBL2, NFIB, MRPS11, OSBPL6, PLK2, LPP, AK3, ATP6V0A1, ASPHD1, RAB3C, KIF21A, DDX1, PPP3R1, UBE2Z, SLC39A10, ITGB5, MED27, CINP, SLC4A1AP, NPRL2, CDC5L, C22orf39, PET100, ICA1, KPNA4, HERPUD2, MREG, EPB41L1, SLC41A3, FBXO3, NIPAL2, ADD2, SHOC2, SLC20A1, HNRNPK, SIRT5, GPALPP1, TTC12, EPS15L1, ACP1, PYROXD2, CD58, NAPB, NIPSNAP1
Column: Table_4.XLSX-Subgroup_amygdala_hippocampus-Gene
Caption: cerebral cortex (Table 5). Statistically significant DEGs for each subgroup analysis are shown in **Supplementary File S4**  The statistical significant DEGs found in each subgroup  Click here for additional data file

Genes (462): TSHZ3, ALPK1, NUDT12, ASPHD2, BDKRB2, SDCBP2, DUSP16, NIPSNAP3A, LRRC25, TMEM69, POLG, RPS6, SERPINA3, NDE1, MAPKAPK2, HFE, GPRC5A, SIGLEC7, TEAD4, IL17RA, FES, SSH2, ADGRE2, ADAMTS9, COQ3, PILRA, PEX3, SRARP, GALNT2, BACE2, CTSG, SERPINE2, PVR, RELT, PFKFB4, TLE3, PIK3AP1, MYO9B, IL4R, CSNK1D, TNFAIP6, ARHGAP26, IER5L, SLC5A5, BCL6, TICAM1, UGGT1, GNB1, C3AR1, SHMT2, ANKLE1, ELF4, CEP97, APOC2, ISM1, LCP2, COL4A1, FOSL1, OLAH, CLEC5A, STAT5B, CLHC1, PPP1R18, PNPLA4, IRAK2, DPH6, SNX21, KLHL5, SHROOM4, TM2D3, RAB11FIP5, VASP, ITSN2, NKX3-1, RORA, RGS19, ANGPTL4, MROH8, PDE7A, FAM222B, SBNO2, IFT81, TEP1, ERLIN2, TNFRSF12A, COL28A1, HGF, ZMIZ1, STK38L, FGR, CASP5, DNAAF1, SPEF2, DIO2, NKD2, NOD2, SOD2, UBXN2B, SLA, FBXO42, MAPK1IP1L, TRNP1, PTX3, RAB27A, STAT5A, STC1, STAT3, TMEM171, IL33R, CYTH4, HIPK2, PCBD2, RERE, SIGLEC5, UBR4, NAMPT, UBE2D3, CXCL6, ENTPD1, COLGALT1, CSF1, CYP2S1, CTTNBP2NL, SORT1, SNRPF, SCFD1, OPA3, HK2, UPP1, LETM1, DCAF5, ZNF623, IFNAR2, NEDD4L, ZC2HC1A, LRG1, VMP1, ITCH, CCDC8, ETFBKMT, DUSP19, PREPL, KDM6B, SHB, SH3RF3, SKA2, DLGAP4, RABGAP1L, LPCAT1, CTSB, TRUB1, ZWILCH, UPF3A, ADAMTS4, SLC43A2, SOSTDC1, ELL, TDRD9, EMILIN2, CNOT9, NUP98, ATXN7, SLC12A7, NLRC4, AKAP7, CREB5, ZNF345, PDCD6, BID, ZNF385D, SPIN4, TM6SF2, SLC43A3, CXCL8, MLXIP, HILPDA, SIPA1L1, OSR1, ZXDC, PDE4D, NT5DC2, RFXAP, LOX, PPRC1, SPCS3, VSIR, KCNJ13, A2ML1, RWDD2B, INHBB, ZC3H12A, UBE2G2, MYC, PLAUR, HMGA1, PKNOX1, FJX1, ADAMTS12, SLC18B1, ATG10, BRWD3, CD300A, ITGA5, TCIRG1, PSIP1, CMKLR2, C1orf162, HMGN3, SIGLEC9, SNX4, EPM2AIP1, SUB1, CUL2, HDDC2, ABHD5, LRIT3, SP110, ADH5, FMNL1, ANKRD45, ARRDC3, PDE5A, PDE1B, SPAG16, FERMT3, FCGBP, P2RY2, ZSWIM4, DMP1, VPS37A, ATP5MF, SETDB2, CEBPB, TNFRSF10B, SPP1, CIMAP1C, IFNGR2, ATE1, FBXL2, GADD45B, SERPINA1, CDH13, BBS2, HMOX1, SLC26A2, ETV6, ZNF214, MARCHF3, TCF21, BRD10, HMGCLL1, PIGZ, ZNF395, USB1, ZFYVE16, THBS1, AGO2, IPCEF1, ART3, MTRES1, APOL2, LILRA5, CD34, ARHGAP12, SSH1, CDC42SE1, PTPN5, NPTX2, NTRK2, ICAM1, SAMSN1, MXD1, TMEM81, S100A11, CEP57L1, PPP1R1C, KIAA1143, DNAJC7, IGSF1, IPMK, SLC35A3, KSR1, STX11, CD44, QSOX2, GDF15, IGFBP4, DNAJC12, TNIP2, AGT, SGPP2, TTC8, PPHLN1, PIK3R5, STK40, DTX1, TAF9B, TSHZ2, ZCCHC4, GID4, FPR1, PDLIM4, GLRX, RHOG, NFKB1, GPR84, TGM2, BCL3, TMEM88, RBPMS, MT2A, TAF4B, FURIN, GALNT15, KLHL2, FAM76A, SPOUT1, CHRNA3, JAK3, ATP6V1B2, ZNF772, KCNU1, ZNF668, SLC1A5, NFKB2, MPPED2, PBLD, MTF1, PIBF1, ADM, ZNF106, DENND5A, XIRP1, CDKL5, PARVG, FLT4, ATP5MC3, RIMBP2, NHLH1, ABL2, RSAD2, MED14, DPYD, LYRM7, BCAR1, SLC40A1, ISG20, DOK3, PLA2G12A, LGALS8, TNS1, DDX21, ZNF320, JAK1, MARK2, EML5, G0S2, CYSLTR1, PANX1, NQO1, KLC1, PLIN2, SLC7A1, CMIP, C15orf40, AMACR, LONP2, ARRB2, DENND4B, APH1B, NAT2, TMTC2, ITGB7, SCD, LYPLAL1, RNF24, RND3, SLC25A37, IRAK1, UNC13A, ERO1A, TMEM176A, ASF1A, GPR4, IL27RA, MARCHF1, NUDT21, NFIL3, PUS7, WAS, BRD4, LOXL2, TOR1AIP2, AGK, ARL5B, SDHAF4, RCBTB2, SPNS2, NUDT10, PPM1B, LILRB3, CTSO, PLEKHG1, ANKDD1A, ELL2, FLACC1, ANAPC1, ABCC9, PCCB, ARHGAP30, FEM1C, PIM1, LDHA, INPP5B, BICRA, CYTH1, PTP4A1, UGCG, RHBDF2, MT1X, CA4, TAGLN2, VDR, ITPK1, MATR3, TM4SF1, IGSF21, SLC16A3, CREBBP, ACTN1, B4GALT5, PRMT2IP, FOSL2, CD300E, PMFBP1, BAZ1A, SLC11A1, SLC17A9, FCGR2A, CTBS, SLAMF8, SIRPA, PPP1R3B, RNF170, MCMBP, MRPS10, HIVEP3, IRAK3, DOCK9, GNAI1, VEGFA, ARID5B, SGTB, SUOX, ECE1, SERPINE1, OPA1, C12orf56, CEACAM1, SH3BP2, PNP, TMEM237
Column: Table_2.XLSX-DEGs_from_each_comparison-GSE110226
Caption: healthy brain samples, and 16,810 DEGs (79.76%) were reported in at least two comparisons (**Supplementary File S2**)  The DEGs from each comparison  Click here for additional data file

Paper: PMC7083177 (part 1 of 5)
